Gene lists read by software from the paper's tables and supplementary files (Rummagene). Names were converted to human gene symbols, whatever the organism studied; row order is not kept.

Genes (42): AIF1, ANXA1, ANXA5, CCR4, CD69, CD74, CENPE, CTLA4, ELF1, FOXP1, GBP2, GREM2, GZMA, HLA-DQA1, HLA-DRA, HLA-DRB1, IFI44L, IFIT1, IFIT3, IFNA2, IFNB1, IFNG, IKZF2, IL10, IL12A, IL17A, IL2, IL2RA, IL4, IL7R, PDCD1, PELI1, RPL31, RPS27, RPSA, RSAD2, S100A4, S100A6, STAT1, TCF7, TGFB1, TNF
Column: 12964_2025_2511_MOESM4_ESM.xlsx-Sheet1-Table_S2_Primer_sequences_used_for_PCR_amplification

Paper: PMC12632067
